Source: Rummagene, which extracts columns of genes from supplementary tables. Genes are given as human symbols even where the study used another organism, and not in the table's order.

Genes (36): TCF7L1 SFRP4 OBP2B ANGPT1 ZCCHC24 COLEC10 DYSF NXN GNLY MPP7 ANO7 CD109 TNFSF11 BMP4 CCND1 HK1 CSRNP3 FGFRL1 LGR4 TAC4 WNT16 CYP3A7 TBC1D8 DDN CENPW ETS1 CSTPP1 CYP19A1 BLK PPP1R3B IZUMO3 CCDC91 CCDC170 WNT4 RXRA BIN3
Column: v1.xml-Appendix_1_table_5-Unnamed_6

Genes (41): NXN MPP7 CCND1 PPP1R3B TNFSF11 ETS1 CYP26B1 WNT4 CPED1 JAG1 SURF1 LGR4 BLK BMP4 CCDC91 ANGPT1 ESR1 SFRP4 GALNT3 DYSF CCDC170 HK1 TCF7L1 PASK FAM167A LRP4 DLX5 BIN3 TBC1D8 FAM3C TNFRSF11B CD109 FGFRL1 ZCCHC24 LTO1 DLX6 CSRNP3 PPIF WNT16 CENPW RXRA
Column: v1.xml-Appendix_1_table_7-Human_gene

Genes (9): CYP3A7 GNLY TAC4 COLEC10 DDN ANO7 CYP19A1 IZUMO3 OBP2B
Column: v1.xml-Appendix_1_table_8-Human_gene

Paper: PMC13734677
